Paper: PMC6430658 (part 3 of 4)
Source: Rummagene, which extracts columns of genes from supplementary tables. Genes are given as human symbols even where the study used another organism, and not in the table's order.

Column: NIHMS1515442-supplement-Sup_Table_4.xlsx-Succinate-sensitive_peptides-SYMBOL
Caption: IA-alkyne analysis to define cysteine residues capable of directly reacting with fumarate (“fumarate-sensitive cysteines”; **Supplementary Dataset 4**)
Genes (1157): SRRM2, STARD7, YWHAG, EFCAB7, PGP, SRXN1, OGA, OXSM, EXOSC8, PDCD2L, PCBP1, CENPM, UBE2L3, MBD3, ULBP3, TMPO, TRAF2, PA2G4, LRRC41, MCM7, DHCR24, NOPCHAP1, PPP4R1, SUGP2, EI24, NDUFA5, PLS3, ECHS1, SNX1, SEC22A, MAVS, ALDH9A1, CTNND1, FTSJ1, PRPS1, POLK, RNF7, GPT, GYS1, SLC5A6, NDUFS1, SREK1, PSMC4, HNRNPK, MARCKS, UBE2G2, UBE2I, EDC4, NUDCD1, MAP3K20, PGK1, OSBPL2, TUBA4A, ACOX1, OARD1, LMF2, MRPL53, DUS3L, PCBP2, AGK, BCKDHB, BOD1L1, SNRPD2, GSTP1, SEC13, LAMTOR5, APEX1, TMT1A, KIF23, MRPS27, NOTCH2, PSMC6, CMTM7, CPSF4L, RCC2, TPM4, VPS26B, GRPEL1, BORCS6, IRS4, WDR46, NUP155, STRN, UBN2, MAT2A, SSU72, RPS2, PBK, NPM1, BOLA3, PABPC1, RABAC1, RANBP1, TUBB, ATP5PO, LDHA, NOP56, ERMP1, CD99L2, ARFGAP3, MSRB2, SECISBP2, SLC19A1, RPS23, GTF2F2, MRPL54, YWHAE, BCLAF1, RAP2B, SRSF9, ZNF281, UQCRC2, ADK, DDX39A, TXNDC17, GDPGP1, GLS, TUBB2B, SMC1A, USP28, DCTN2, STRAP, MOB4, RPP14, SOD1, SLC25A10, ACAA2, C12orf57, GSK3B, VRK1, HNRNPA0, LAGE3, ACTB, GANAB, GTPBP1, TCEAL4, PNO1, CASP7, RHOA, LIG3, CYRIB, HNRNPU, MSH2, NUP35, CAMK1, PRDX5, EXOSC4, ATXN10, RPS21, RAB23, SDHAF3, SPC25, EIF2S3, PEX19, RPS6, NUDT9, PTK7, TBL2, FLCN, EMC4, CHMP5, FAM219A, GLO1, PSME3IP1, ZC3HC1, SRP54, OXNAD1, TACO1, ADH5, LYPLA2, TTC1, WDR4, TCOF1, MRPL27, RPL4, TP53, MACROD1, TLE1, DPH6, FN3KRP, MPP1, POLR1E, RPL34, RPL30, F8A3, REEP5, GTF2I, SEC61B, LDHB, SARS2, UBA1, RPL27A, PQBP1, PPM1G, ACADM, FTO, TMEM192, ARFGAP1, SAMM50, CAPZB, FLYWCH2, MLXIP, GORASP2, VPS26C, NHP2, WDR48, GLUD1, AGPS, PAG1, EEF1G, IVNS1ABP, SPTAN1, TLN1, FUBP3, GOSR1, SFXN4, EEF1B2, ATXN2, CSE1L, PYCR1, PDCD4, DUSP22, SEC23A, APEH, MRPS7, GOLPH3, HSDL2, NIT2, VBP1, POLR2M, SMAD2, TRIM28, MAP2K1, TCEAL8, GFPT1, TXLNA, ATP5F1A, SRRT, SLC25A5, PIN1, TLE3, DDA1, ADO, DRAP1, SRSF1, DNAAF5, PML, PPA2, DDX27, DDX21, RPA2, MMAB, TMX4, RPS3A, NDC1, RFC2, MCM4, MID1, DUT, PTBP1, PDLIM7, DYNLT1, GNG10, PIP4P1, RUVBL2, RPS11, UBQLN4, SF3B6, FOXK1, WDR18, KRAS, ARL3, LYPLAL1, ZNF687, RACK1, MMAA, CSTF2, CARS1, AIP, CCNH, PDLIM1, CHLSN, FOXC1, CRLS1, PAICS, BCAS2, WDR45B, IDH3G, NUP93, ANAPC7, DNAJC21, PCNA, LARS2, CCNB2, MKI67, NUP98, NDUFV1, UBA2, STXBP6, ANXA6, AK2, SSB, SNX6, WDR55, MTA2, DDX3X, PGM2, RNF40, ACTN1, CAND1, CLCC1, CDK11B, DCTN4, EIF3M, FHL2, ACTN4, EXOSC6, GNAI2, MTA1, LYN, TSLIG3B, ISCA2, SRP9, TFCP2, PREB, PLP2, RTRAF, RPL7A, MGARP, ELP1, RBM6, CRTC2, SF1, SNRNP200, HK2, NABP2, RPS4X, CDC42EP4, EPRS1, DTL, RPS8, SP4, NUDC, ACAT1, RPRD1B, MDC1, PCK2, GSR, CHM, CTSC, DSTN, RBBP6, HSP90AA1, ATP1A1, RPL32, ALKBH5, ASMTL, MCM5, KHDRBS1, NLN, ZC3H14, PPP2R1A, TARDBP, UROD, IBA57, ACOT7, CCT5, PRMT1, ACTL6B, PGRMC1, BOLA1, QSER1, DCTN1, DNMT1, XRCC5, NONO, CYB5B, NUP214, FAM120A, RPS5, CSRP2, EIF4ENIF1, GMPR2, PRKDC, DYNLL1, EXOSC3, OSBPL11, SON, IMPDH2, ACLY, HSPA1B, PPP2R5D, MRPL19, UQCRC1, MAP2K6, PRKAR2A, HDGF, MARCKSL1, RPA1, SDHA, ALDH7A1, EARS2, FDFT1, SF3B5, FKBP8, SPAG9, TOMM40, UBA6, CLIC1, AHSA1, TOR1AIP2, EIF1B, TUBGCP2, PITRM1, TTLL12, GRB2, AMOT, CKMT1B, ANKLE2, RSL1D1, CHORDC1, AP1G1, SNRPB, MVB12A, NAA20, PPP5C, DARS1, GADD45GIP1, PCBP3, RCOR1, NAA25, CNN3, TARS2, UHRF1, ALDH1B1, RAB5C, PDHB, ISCU, TPX2, TELO2, ACTR5, EWSR1, HSD17B4, HPCAL1, GON7, VDAC1, SHMT1, BRIX1, ACADSB, FLII, RPP25, NUDT5, MGST3, SGTA, PRPS2, CNIH1, CCT4, NTMT1, ESYT1, BRCC3, PLAA, RARS2, FARSA, RAB2B, TMT1B, NDUFA10, NCAM1, MRPS18A, SRSF3, HUWE1, EIF5AL1, RAB11FIP1, FKBP4, BIRC6, ELP4, RPL18, MYL12B, DIS3, MEPCE, PRPSAP2, SAFB2, MBOAT2, PKM, TRNT1, DCTN6, SPDL1, USP5, RABGGTB, VDAC3, ADPRS, GTPBP4, COMMD6, PSMA7, SPAST, RBM12B, C1orf174, C18orf32, TIPRL, MAPK3, SNRPF, NOC2L, NUP205, OLA1, ACAA1, YTHDC2, MTHFD2, SNTB2, ECI2, INPP5K, SNAP23, RPS28, DBN1, PSMF1, ELOC, PITPNB, MGST1, MAPRE3, AQR, ARL6IP4, THEM6, STK24, EEFSEC, ACTR3, XPC, CLTC, RHOC, DCAF6, RPL37, C21orf91, PPP1CC, RPRD1A, RBM26, CC2D1B, HNRNPR, TXNDC12, GAPDH, RAN, AHNAK, CPOX, PYGB, PSMD4, ESD, ISOC2, RPL18A, SYMPK, TPP2, CAPN2, STK26, BAK1, LRRFIP1, HSPA9, G3BP1, CDC23, PFN2, SUCLA2, SLC27A4, RPS20, DPM3, RRAS, TSN, RABL3, TPRKB, GTSE1, CELF1, MAP4, SLC26A6, TSR2, DTYMK, NHERF2, PRDX3, ATP5PD, LUC7L2, RFTN1, NT5C1B-RDH14, FSCN1, INTS14, XPNPEP1, ALG13, FAM86B2, LMNA, SLK, MRPL50, YWHAQ, PSMC2, POLR2G, TCP1, OTUD6B, ACTR1B, DCXR, BLOC1S3, RANBP2, CDC16, AKAP12, GSK3A, ARF4, EIF4G1, KDSR, ANAPC5, MRPS25, DNAJA1, PSMD10, PIP5K1A, ACAT2, CRKL, METAP1, PRDX4, ABL1, INCENP, PDHA1, PSMC5, BMP2K, CDC42, HPRT1, PCMT1, ACOT2, RAB35, WDR77, TRIP12, DTNA, C17orf75, CUL4A, APOBEC3C, MRPS11, MRPS9, MAPKAPK3, FHL1, RPP30, SKP1, ZC3H13, SLAIN2, RPS25, MRPL37, STXBP3, TXN, ATG4B, BCAT2, ORC4, FAM8A1, PRPF38B, SPTBN2, SAAL1, SRPRB, PXN, GRSF1, RIOX2, RPLP1, RPL3, TSEN15, COXFA4, TRAP1, DCTPP1, DIAPH1, MRPL47, VAPA, THOC1, YWHAH, GMDS, HADHB, RPS27A, PRPF19, TRMT61A, BPNT1, DDX1, AP3D1, DUSP3, TBC1D4, NCAPD3, POLA1, ZFAND6, DDX5, ZC3HAV1, PRDX6, CCDC88A, HSPH1, SCLY, PYURF, RBM25, CKB, SC5D, RSRC2, RPL23, ADAR, CDK4, EIF4A1, OPA1, STAMBP, HLA-B, ARF5, RAVER1, ACSF2, CTTN, GCDH, NIPSNAP1, CCT7, COPS3, ZW10, GSTM3, RPS17, CNN2, ZHX1, FLNA, ALDH5A1, RPS6KA3, L3HYPDH, KPNA2, UBE2D3, RPL11, ALDH18A1, NASP, GSTK1, LRPPRC, BACC1, RPS27, ACSL3, IARS1, RNF114, CLIC4, ATAD1, GSTO1, TCERG1, HNRNPA3, GET3, MIS18A, GMPR, PI4KA, PRKCI, SMARCA1, FAF2, HDGFL2, LRRC59, GPT2, PGLS, ERI1, HCFC1, WDFY1, TRMT1, SCML2, EXD2, OCRL, RNF20, ELAC2, BORCS7, ADSL, CNP, CLNS1A, IDH1, PDLIM3, GNPAT, RPSA2, BUB3, PTCD3, VCP, IARS2, CDKN2C, MAP2K2, MBNL1, VDAC2, DRG1, CHRAC1, PHC2, MRPL3, RAB21, PPIA, HK1, PSMB2, ARL2BP, SMAP2, IDH3A, BUB1B, XPO1, RABL2A, ASCC3, AIMP2, DCPS, ALKBH2, SNU13, DARS2, ETFA, C9orf78, HNRNPL, UBE2M, DHX9, CRYZ, LARP1, MPZL1, SND1, PSMG4, IRF3, SMNDC1, VIM, HCCS, PSMD7, PRPF40A, NOP58, LAMTOR2, KHSRP, EFHD2, PCCB, ALDH6A1, TM9SF3, EXOSC7, ETFB, MTCH2, ZRANB2, RDH13, MT2A, NDC80, ANXA7, WDR70, MGME1, HSPBP1, MECR, PHGDH, GATB, SF3A1, BET1, ACBD3, RNF113A, SRR, CDK8, U2SURP, DNAJC7, C18orf21, C1orf122, RBM8A, ERO1A, HDHD5, CCT8, STIP1, UCHL1, TRIR, IDH2, ATP6V1G1, SRP68, TES, CFL1, CDC5L, NRAS, COMT, ABT1, ATXN7L3B, SORD, ETHE1, HMGCL, AKR1B1, MIMS2, USO1, LRRC4B, DNAJC1, KIN, EEF1A1, UTP11, YTHDF2, MT-ND3, RPL13A, SLC39A10, PSMD2, CNOT4, OSGEPL1, RPL14, PDLIM5, DLG1, HACL1, TXLNG, ITPA, TIGAR, MCMBP, BAG5, MIPEP, PTGES3, GNB1, HNRNPH1, IPO5, RPS12, SNAPIN, SPR, SMARCC1, SEC62, RRM1, ELOB, SF3B3, VAT1, NUMB, ACO2, MED23, SNRPC, CPNE3, KCTD12, RPL24, YES1, HSD17B10, MAPRE1, RABEPK, TBC1D13, GNL3L, MRPL18, CHD4, ADA, LRWD1, PYCR3, CENPH, DDX19A, DSN1, RAB14, POLR2I, BOP1, CCDC50, TMLHE, GAMT, RING1, NSUN2, NUFIP2, EIF4E, THOC6, HSPD1, DGUOK, PCID2, GART, RPRD2, PPP4R2, UMPS, COG8, CNBP, TBCE, FASN, RPN1, SCAF1, TRMT112, AKAP8, EEF2, NME3, SMG9, DCAF7, CORO1C, GEMIN2, MCCC2, RNH1, RPS3, CDK5, OGT, HMGCS1, GLRX, ALB, HADHA, NOCT, ALG5, MRPL39, PARK7, MRPL33, METTL16, PFAS, ALDH2, ZDHHC18, CDC73, NAA10, C8orf82, CISD2, EIF3CL, DSC2, MRPS5, XPO5, PTPN1, CPSF6, SCRIB, PSMA4, WASHC5, MYL6B, HSPA4L, FARSB, HAT1, NUP85, TSFM, PES1, UBE4B, ZNF346, ADD1, SPG21, PRPF6, SURF6, TRIM33, G6PC3, NIP7, TUBA3D, TACC1, OSGEP, IVD, CHAF1A, ZC3HAV1L, MAP2K4, RDH11, LYRM7, SCRN1, GPX1, ADRM1, PPAT, EIF3B, ERP29, MRPL42, EIF3D, MRPS6, PNN, HNRNPF, CMAS, NAA15, HLA-A, DOHH, CTPS1, RAC3, ISYNA1, PSMG2, NSDHL, CA8, ATOX1, U2AF2, STUB1, COASY, PEPD, MIX23, HNRNPDL, RRAGC, NTPCR, NDRG3, PMPCB, TUBB6, RRS1, HNRNPM, NDUFAB1, ABRACL, STOML2, SH3PXD2B, LARP4, MAP1B, U2AF1, MIF, OTUB1, RBBP4, ZFAND5, RAB7A, FBL, CBX3, TTC38, GNPNAT1, CBX5, POLR1G, GLRX3, NUDCD2, LEMD3, RPL12, LSM14B, CKAP4, RBBP7, DDTL, ZYG11B, BZW1, ACBD6, TP53BP1, DDX17, SIVA1, SMU1, SYAP1, MCTS1, GNE, TRAFD1, RO60, NT5DC1, VPS4A, MRPS18C, LAP3, DDX39B, RTN4, APRT, ZNRD2, RPL10, FHOD1, VARS1, PPIL1, SP1, DLD, NUSAP1, RNF2, MT-CO1, MRI1, PPA1, IAH1, GPKOW, SRSF7, GLDC, MTFMT, PHF5A, TMEM33, LIMS1, YJU2, TAGLN2, AARS1, CCDC25, POR, TRMT13, SLC25A4, SCP2, EML4, ERH, BKGD, RPS16, SHMT2, HSP90AB1, AASS, HSPA4, MRPL58, FDXR, OAT, SARM1, MRPS2, XRCC1, DDX6, TUFM, PSME2, RECQL, DHX36, GOSR2, ILKAP, PRPSAP1, DNAJC2, VAC14, BTF3, TRMT10C, FYTTD1, MASTL, MTFR1L, LSM2, CSK, ERLIN2, GMPS, WDR5, RAF1, SPCS2, GLRX5, CHERP, DBNL, PSMD9, COPG1, ZNF428, CBR1, RBMXL1, SMN1, DNM2, UBR7, PRP4K, SUZ12, TRA2B, TPI1, BIRC2, TNPO3, CD81, SCAF11, RPLP0, SNRPE, LUC7L3

Column: NIHMS1515442-supplement-Sup_Table_4.xlsx-Fum-sensitive_Suc-filtered-SYMBOL
Caption: IA-alkyne analysis to define cysteine residues capable of directly reacting with fumarate (“fumarate-sensitive cysteines”; **Supplementary Dataset 4**)
Genes (603): RAP1GDS1, HNRNPH1, GAPVD1, RPS6KA3, HMGCL, CAP1, ALDH1A2, PBK, TUFM, GLRX2, CAST, HSPH1, EIF3I, CCT3, SNRPF, ZC3H4, RABGGTB, MVB12A, HCFC1, EPRS1, PDPK1, MAEA, DPH6, IQCJ-SCHIP1, MAP2K6, KIF1A, ALDH1B1, TNIK, GAK, LRBA, THOC1, RBM8A, TBC1D9B, NASP, PCBP3, KIF3A, CDK4, ZNF687, NUDC, CDC16, NUP85, NIT2, MMAB, CTU1, MORC3, BTAF1, GPKOW, TBCD, HDGF, TRIM33, UBE2E3, MAP2K2, POLR1B, YARS1, GAMT, MAD2L1, ATP6V1A, TES, HAUS6, AIMP2, DBN1, NARF, ASMTL, ADA, TXNDC17, GART, ELP1, GOT2, NADSYN1, NUDCD2, EIF6, ERI1, DFFA, CNN2, UCHL1, TCEAL4, PRDX5, DCTN1, PLOD2, MRPS11, MCM5, PDCD4, CTTN, ASRGL1, MTHFD1, ACAA2, TJAP1, STXBP4, FSTL1, TSEN15, STK38, C21orf91, TK1, ALDOA, RAN, METTL16, SMARCC1, ZWINT, DNMT1, ARK2N, SIRAL1, SLC7A6OS, EXOSC6, UQCRC1, PHGDH, TUBB6, TCP1, SPAST, ASNS, RPS17, EEFSEC, CLIC4, TUBB2B, GSR, NUDCD1, IST1, INPP4A, BCAS2, PDLIM5, SNAPIN, PLOD1, SHTN1, BAG3, MAP2K4, SLC4A1AP, CLN5, NT5C3B, HSD17B10, SQSTM1, POLE4, PITPNB, CIAPIN1, MMS19, GRSF1, POLA1, FKBP10, FARSB, ZWILCH, HPRT1, AKAP8L, WDR73, GCLC, MSRB2, CPOX, HNRNPF, ARL2BP, UBE2O, CHEK1, ACOT2, ACTB, TLE3, PDCD2L, NUP153, SMAP2, MIS18A, DNAJA1, OSBPL11, CSTF3, GSTP1, DENND4C, GSK3A, TBC1D4, CCT7, STK10, OXSR1, CASP6, TRAPPC12, PRDX6, LAP3, PPP2R1A, KCTD12, FOXK1, PCBP2, RCC2, RBBP7, GATAD2B, HSPD1, CTPS1, LYSMD1, NIFK, PSMD2, CLIC5, ARPC1A, LIMS1, SNX6, NAA10, RPS6KA1, ETFA, SARM1, MTHFD1L, TAF6, CHEK2, TPMT, NCAPD3, RRM1, USP28, SCRN1, DDA1, BZW1, PSME3IP1, AKAP1, PSMB7, BUB1, ELOB, TXLNG, PFN1, ADPRS, TLE5, WARS1, MAP2K5, RNF40, RNF214, TSLIG3B, MCM3, CORO1C, ANXA7, RPS6, NPEPPS, TXLNA, DLG1, LAS1L, POLA2, CIP2A, RAB28, MAP4, BLOC1S3, ADD1, ANAPC7, ORC3, WASF2, APEH, SF1, ACAT1, GPHN, DIAPH1, CAPZB, PARG, AP4E1, RILPL1, NMT2, DIS3, DRG1, ILKAP, HSPA9, TRMT61A, NIPSNAP1, FHL1, CDK5RAP1, CACUL1, DPH1, DDX6, TNPO3, CNOT4, ATP6V1B2, GSTO1, HOOK1, NELFCD, BCAT2, SMC4, PFKFB3, ZC3HC1, EEF2, COG5, CUL2, CENPH, NUP155, ISYNA1, GTF3C4, ZNF503, ATF7IP, ECHS1, NDRG2, GFPT1, MAPKAPK2, TPX2, IBA57, CCAR2, MTA1, MPP1, COPB1, PEX19, CDK16, PCK2, RECQL, NUP214, ARF4, TIMELESS, ATP6V1G1, NHLRC2, XPO5, TIGAR, HUWE1, FH, PSME1, PSMD12, TANGO6, LANCL2, DPH3, UBR7, NUBP2, CA8, PFAS, KCTD3, ASF1B, SH3GL1, QTRT2, WBP2, LRRC40, PCLAF, PSAP, MSH2, PRDX2, CSNK2A2, MAP2K3, CSK, CLIC1, RPS3, ANKFY1, UBQLN4, NAA30, UBA1, YJU2, GRPEL1, HTATSF1, PRKAA2, TXN2, AHCY, RAB3IL1, RASSF2, NTMT1, PITHD1, NSUN2, GGA2, RPS3A, IFT74, OGA, TBC1D13, UPP1, QRSL1, VBP1, PPAT, OTUD5, ATXN10, MTA2, CAMK1D, PDK2, PEPD, BOD1L1, CRTC1, DCXR, TP53BP1, TPI1, LIG1, NT5DC1, PC, WIPI2, TUBB, DCPS, CWF19L1, SAMHD1, RPRD1A, AHCYL1, SPDL1, IFT27, TRUB1, ISCA2, SP1, HAT1, SRPRB, GSK3B, CKMT1B, PRMT2IP, EEF1G, IDH3G, MICALL1, PRDX4, RAF1, PSMD9, HECTD1, PPM1G, RRAGC, NTPCR, CAPN2, ELAC2, CLNS1A, XPO1, USP48, CBL, SYNE2, THNSL1, BCL7B, SPC25, TUBA4A, CPSF1, SKP1, NCAPD2, UNC45A, DPYSL2, REEP5, ERI3, ARF5, RB1, CLTC, CEP170, PPP4R2, RUFY1, DDX17, EFHD2, COG3, TRIP6, DYNC1H1, PPP5C, OGFR, SUPT5H, ACADSB, TRAF2, PGAM1, RNF7, SOD1, DESI1, PCBP1, CMTR1, TRMT10C, LAGE3, PPP6R3, DLGAP4, IRGQ, IDH3A, NIT1, RPS11, GCLM, TXN, HDAC8, AHSG, MED29, UGP2, PTPN11, HNRNPK, NUP98, NOP58, COL6A1, MAP1B, ERO1A, MYL12B, SH3PXD2B, CTPS2, KIN, CCDC91, PABPC1, TTC4, SUCLG2, EEF1A1, RPS8, CSTF2T, NECAP1, L2HGDH, PRKCSH, TIPRL, PSMC2, GORAB, TBCE, ANKRD54, LRRC41, EXOSC4, MTMR14, FASTKD5, THOP1, UBA2, ADK, GTPBP1, KLHDC3, PLIN3, MCCC2, PRPF38B, RPL4, RPRD2, CHMP5, GMPS, ACLY, PTPA, FLNA, PCK1, KLC1, UBE4B, ERCC3, TUBA3D, TRAPPC4, CCT8, UBA3, CCNH, ETFB, CTU2, SRXN1, CHRAC1, AP1G1, ACADVL, PABIR1, WDR45B, RING1, TUT4, ECI2, PDS5A, RPS5, UBE3A, TLE1, NACC2, GLRX5, FASN, DCTN2, SRR, ACAA1, NEK3, FTO, ACSF2, PPME1, GTF3C3, SLK, PEF1, DDX19A, DDX5, ITPA, STUB1, RFC2, SMN1, PSMD8, DNPEP, RFC5, RTN4, RTRAF, SRP9, GEMIN2, PSMD1, COG1, FLII, DNM1L, MAT2A, GAPDH, SCRN3, MAP2K7, DNAAF5, RPS28, ALDH18A1, AURKA, CASP3, AKAP12, EIF2S3, SGTA, NAA15, EIF3CL, TRAP1, NEK9, NOC2L, RPA1, UBE2R2, CBS, UBE2L3, POP5, CAD, PRPSAP1, MEPCE, RPL10, CPNE3, VIM, EDC3, RELA, TACC3, SAAL1, ZFAND5, PIN1, SRP68, LYRM7, RAD50, ACTR2, DSP, DNM3, CACYBP, TXNDC12, DHX36, MCM6, GSDME, BOP1, NUMA1, PDCD6IP, OLA1, GYS1, FLYWCH2, LRRC47, ECT2, OAT, EIF2AK1, GRB2, MAGED2, AARSD1, PSME3, CHKA, ZNRD2, KPNA2, BLOC1S6, DTNBP1, GMDS, CHD4, NES, IDH2

Column: NIHMS1515442-supplement-Sup_Table_4.xlsx-FH-regulated_vs_Fum-sensitive-SYMBOL
Caption: IA-alkyne analysis to define cysteine residues capable of directly reacting with fumarate (“fumarate-sensitive cysteines”; **Supplementary Dataset 4**)
Genes (73): PRDX6, CCT8, MAP4, RPL10, PSMD1, TCP1, ACTB, TPI1, CCT7, HSPD1, IDH2, ETFA, CCT3, PLIN3, PGAM1, PLOD1, TUBA4A, GSR, AIMP2, ACADVL, ATP6V1B2, KPNA2, AHCY, ALDOA, MCCC2, PSME1, HSPH1, RPS17, ATP6V1A, RPL4, ARF4, ERO1A, TXNDC12, EIF3CL, LAP3, RAN, EIF2S3, RPS3, OAT, UCHL1, RPS8, HNRNPK, GSTO1, GOT2, GMPS, FLII, EEF1A1, HSPA9, TUBA3D, CAST, MYL12B, GAPDH, GSTP1, ACLY, HSD17B10, PFAS, TUFM, OLA1, VIM, ACTR2, PRDX5, PSMC2, HNRNPH1, RPS5, EEF2, CNN2, TBCE, SMARCC1, EEF1G, XPO1, HNRNPF, CAP1, TRAP1

Column: NIHMS1515442-supplement-Sup_Table_1.xlsx-Raw_data_peptide-SYMBOL
Caption: reactivity in HLRCC cells leading to the quantification of 1170 cysteine residues (Fig. 2c, **Supplementary Dataset 1**)
Genes (1597): SUCLA2, TPRKB, DDX17, PEAR1, FARSB, POLA2, VASP, CBX3, PITPNA, FIP1L1, CFL1, NHLRC2, DGUOK, ACSL3, YWHAG, RNPEP, CCNH, NUP93, CPNE1, VKORC1, FAHD1, RBMXL1, PSMC5, NNT, EIF4E, CASP8, NLN, COMMD6, TKT, SRP68, DNAJC2, MCM3AP, CDK8, QPRT, ZFP36L1, DBN1, PUM3, COMT, RAPGEF2, RSPRY1, KANSL1L, FAHD2B, TLE1, TLE4, CPSF3, PRKAR1A, CELF1, HNRNPDL, PTK7, EIF3G, BCKDHA, EPHX1, TBL1XR1, EIF5A2, FLII, MYO1C, RCL1, ACADM, UGDH, NAA50, NSMCE2, CUL3, CDK7, LRRC10B, LAMTOR5, ETFA, DNM1L, VPS28, CASP2, TJAP1, PPP2R1A, CPOX, DDX6, RHOA, COTL1, P4HB, OTUD4, RPS6KA3, TSR1, GBA1, PSMA3, MGST3, OAS1, YWHAH, ACTN2, DNAJA1, PTK2B, CDC42EP4, TPT1, ITPA, RBBP4, ANLN, ERI1, DCBLD2, FKBP4, SASH1, SPCS2, DENR, EIF3J, GREM1, VPS11, FLNA, PDCD4, PPA2, SRSF1, UROD, RNF114, PRAG1, TRMT112, DPP7, GCSH, EIF3M, PXN, PSMD2, DDX4, MYL6B, ZW10, EIF3L, GLRX, PAPSS1, THBS4, TBC1D10A, GSK3A, DESI1, PRKDC, UBR7, RPL3, AP2A1, IREB2, SF3B3, PES1, EHD4, VPS26C, VPS35, RRP12, UBE2D2, PAK1, ACLY, PDHA1, ZNRD2, SLC25A4, RPS16, MMAA, CAPZB, DPP3, MAP2K4, DDA1, TATDN1, PPP6C, BLOC1S5, SHPRH, GANAB, UBE2M, RPL32, ACTL8, RPS20, ACTR10, SMNDC1, CUL4A, PSMD13, ZNF532, STK39, KDM1A, UMPS, AHCTF1, GLRX3, SMN1, ACTN3, UBE2K, LGALS1, RUVBL2, KRT79, CCT8, VEGFA, WDR18, NUP62, PSME4, LARP1, BOLA1, SRXN1, PABPC3, HNRNPK, VAC14, PPIA, C1QB, BRCC3, DPYSL2, POLR1B, HK1, MVK, ENO1, HNRNPH2, CASP3, AKAP12, RRS1, MAP4, RECQL, KIFC3, PSME1, UBA1, MRPL33, PHF3, STK24, SGO1, TUBA4A, HSD17B10, ATXN10, AKAP9, PAICS, NIFK, UBE2I, SMARCC2, TUFM, SLC25A6, SSU72, TRIM25, PTGDS, RFC1, STING1, LDHB, HSPH1, COASY, MMS19, RAI14, TRIP12, RPL11, PPP2CB, FDXR, DNPEP, TIPRL, GON7, CSNK1A1L, AKR1B10, RPL10A, PAF1, TK2, NPEPPS, ECHDC1, STRN, PPP1R18, GRIPAP1, PLOD3, RPL36, GNAI3, PPP1CB, RUVBL1, PSMD6, SNF8, TXLNG, RAD21, SPINK6, SFPQ, ZNF148, GNB3, SP100, TCP1, SAFB2, ADD1, SNX1, ALDH18A1, DDX5, PLIN3, RIMOC1, NOCT, ARPC4-TTLL3, WASF2, NOP56, S100A3, SKIC8, C17orf75, PEX19, RPP14, PSMA6, LASP1, NOSIP, UQCRC1, CHMP6, ZNF101, TP53BP1, RNF213, RTRAF, PAG1, TGIF1, CNP, AP1S2, MATR3, NDUFA10, CNN2, COPS4, POLR2I, GNE, NGLY1, TUBA1A, RAC3, DAZAP1, CCAR2, RUFY1, PLEC, OR7G1, LDHA, EIF1B, PPIL1, FAH, PPP2R5C, EIF2D, ELL, TRAPPC5, GLS, PLPBP, PABPC1L, TSEN15, AHNAK, UBE3A, SYNCRIP, NUDT8, ANAPC5, CCT4, PSMD4, TIMM17A, LRRC59, COPS6, VDAC1, AP3M1, INF2, LIN7C, MCTS1, COPB1, WAPL, ISCU, CAND1, SUCLG2, ATAD2, DCTD, IL17RA, PGP, PYGO2, PHLDB1, NDRG3, TSLIG2, HADHA, DDX1, COPG1, CCT6A, PABPC5, CD36, TUBB8, F8A3, PCBP2, CYRIB, RANBP3, MYO1D, LYRM7, MT1E, RRP1B, SYNPO, GNB1, MACROD1, PYCR1, ANP32B, SAAL1, NSA2, RHOC, TRAPPC6B, EPS8L2, RPS27L, EXOSC4, ERAP2, KPNA2, IDH1, GMPR2, PKHD1L1, PHC2, HARS2, ZFAND2B, CENPH, GNB2, OAT, MPRIP, FUBP1, MRPS9, SIPA1L3, COPS3, SMG1, RPL22, WDR55, DUSP23, PAK2, GET3, RPL24, TRMT10C, PRMT3, SOAT1, RANGAP1, SMARCC1, EIPR1, CORO1C, NAA10, CPSF1, ZNF598, UBE2E1, RPL12, RRP8, TALDO1, SULF2, MAP2K3, HADHB, ECH1, AMPD2, RPL7, LGALS3, CTNND1, RAD18, AFAP1L2, ANKFY1, RPS8, IRF3, ZBTB39, HAT1, VDAC2, PTCD3, CDADC1, MYBPH, CLIC4, IPO7, ILK, ITPR1, CNN3, TPR, ACOT7, ATP6V1G1, TACO1, TYRO3, FUBP3, PI4K2A, MAPRE1, NXT2, CLIC2, SIPA1L1, SPNS2, ARFGAP3, DUT, HNRNPD, ARID2, PRIM1, ATP5PD, APRT, SH3GLB2, HINT1, EIF5AL1, LAMC1, PSMD11, CTSB, BPNT1, UBE2V1, GRSF1, HSPA9, PRKACB, EDC3, POLR1E, WARS1, RIT1, PRKAA2, ASS1, HOXA11, PAGE1, WDR5, HNRNPUL2, PFKM, PABPC1, STOML2, ACTL6B, VHL, ANKHD1, EEF1A1, ITGA3, ECI1, HGS, LCP1, MAP1B, SCAND3, HEBP1, RAC1, GSTK1, ZNF394, DECR1, REEP5, ARK2N, CDA, GRB2, ABRAXAS1, RPL14, TBCD, IPO4, CTTN, AMN, ABLIM1, GOLPH3L, GMDS, PLOD1, SNRPE, PYCR2, SRI, MAPKAPK2, PSMG4, RBM26, HS1BP3, PDLIM7, RIPK2, MIPEP, FBXL15, SMAP2, RBM14, MRPL18, NIT2, SAE1, API5, MPP1, SEH1L, SPTB, CSTF1, GLUD1, KHDRBS1, NSUN2, MTCH2, LRPPRC, EIF6, SYAP1, NUDCD1, ZNF682, KCNN3, PRMT5, GTF2A2, FECH, STRN4, POLR1G, MOB4, IDH3G, GATAD2A, HIBCH, RAPGEF6, RPP25L, AP2M1, MTHFD1, ENO2, AKR7L, CDKN2AIP, ILF3, SPC25, PPWD1, DENND4C, MAP1S, BCKDHB, PRPF38B, RNF2, SPTBN1, EIF4G3, ARPC1B, YWHAE, CSTF2T, KRTAP5-1, ALDH5A1, SMARCA4, MYL12B, PLOD2, LIMCH1, CSRP1, ECI2, ARID3A, EEF1G, PRDX5, PTPN1, GIGYF2, DDX19B, TJP2, EXOC1, RSBN1, TBC1D13, LRWD1, PMPCA, DDX3Y, LARS1, PDSS2, COMMD8, NOP58, AGFG1, RAB29, GLRX5, TARDBP, TNFAIP3, TRAPPC12, RRM2B, FHL1, AHSG, RPS27A, ETFB, FOXK1, SNRPD2, EXOSC3, AP3S1, IVNS1ABP, LYPLA1, EXOSC10, PPP1CC, SEC24A, PSMB8, RPS23, NFU1, SPATS2, RPL27A, DERA, SLC25A5, RTCA, SMARCA5, ZNF878, ZNF260, MBNL1, TLN1, USP10, DCAF13, CSNK1A1, CLIC1, DDAH1, C1QTNF5, RANBP2, PIN1, SORD, RDH11, TIA1, GEMIN5, RPA1, RPS11, MACF1, COMTD1, C1QTNF9B, PRKACA, HGD, PNP, IFIT3, SRPRB, AP1S1, MICAL2, SH2D4A, SRP72, NTMT1, SLC25A24, PGAM1, MAP2K6, COLQ, CARMIL1, MGST1, BIN3, RPS17, PRKACG, SF3B5, HKDC1, ATP5F1E, FTSJ1, HDAC2, FDFT1, HSPA1B, MYH10, SYMPK, TBC1D5, EIF2B1, SMS, EZR, GYS1, FLNB, UTP15, EIF3H, NME2, RAB11FIP1, METAP1, GCDH, MT1M, METAP2, EIF2A, PTPN12, PPOX, FAM120A, CLIC5, PLA2G15, CFI, TLE3, RTKN, GLUD2, PFAS, TBCE, MRPS7, AKR1C2, IBA57, RPS6KA1, AGFG2, HRAS, IGFBP7, AGAP1, ASXL2, PHGDH, PHACTR4, ERC1, RPS5, MESD, NIT1, CHCHD2, DLD, PSMA4, DYNLL2, PCBP1, PHF5A, IARS2, HSPA4, SUGP2, PDS5A, SPART, IMPDH2, CHMP5, OLA1, LANCL2, RPS12, PRP4K, LUC7L3, GGPS1, IPO9, ERO1A, NOC2L, ARHGEF7, XPO5, PPP1CA, ZNF841, GAMT, AHCYL2, PSTPIP1, PDLIM5, CCT3, SLK, DLGAP4, DDX39B, LMCD1, TPMT, PTBP1, PRPS1, CAP1, PLS3, ZNF727, SNRPF, SRP54, LIN7A, MRPS5, RPL28, SRP9, STRAP, RPS28, WDR45B, FGF13, HYOU1, AIMP2, NCBP2, SIPA1L2, ASNS, GNL3, HEATR6, DPF2, OSGEP, ZYX, AHCYL1, EPS15, AARS1, NMT2, EIF2S2, MCMBP, PSMC6, TXNRD1, MT2A, ERP29, SSH2, TSTD2, KPNA6, NRG1, HMGCS1, CAPN2, XDH, NELFCD, ELOB, DUSP22, TRMT61A, PGM2L1, NARS1, APEH, MPI, EIF4G2, TK1, ACBD3, MAPK14, LYSMD2, PDIA3, PDCD2L, SPAG9, RBM27, PSMB3, FHL2, NUBP2, BCCIP, NUBP1, CPSF2, XPO1, CCSAP, DCTN6, SGTB, NDOR1, GOT1, NDUFAF5, DAP3, SHMT1, AHCY, MGLL, ACO2, BLOC1S3, UBE2O, NELFA, ENOSF1, LIMS1, HNMT, SEC13, CNOT4, ACSL1, HPRT1, ATIC, GTSF1, STK26, GLOD4, PCMT1, DDX3X, IDH2, RPA3, ACTR3, C12orf57, ARL2BP, ZNF687, NT5DC1, PSMA5, PTBP3, MCM5, CSE1L, ATG7, HUS1, BTF3, DYNLL1, SQSTM1, DBNL, YWHAZ, CIAO1, CFL2, MYL6, POTEI, PRPSAP2, NAA15, ADA, MINDY1, SNX8, MRPS17, ANKRD17, MSN, PRPS1L1, VDAC3, DCUN1D3, NBN, PEBP1, INTS7, OAS3, NUP58, ETHE1, PYCR3, PPP2R5D, ACTL6A, UQCRC2, ATP6V1C1, DDX56, ZC3HAV1, RPS6, POFUT1, ADSS2, TSFM, CUL4B, ETS1, PKLR, CAB39, MAPKAP1, DCTPP1, MED29, MMADHC, ZNF30, DDT, COXFA4, PSAT1, ZNF609, DDX19A, PCNA, EIF3E, GOLPH3, MRPS6, PDCD6IP, TRIM33, STRN3, PSMD8, POLR2F, NCOA4, ZNF595, BABAM2, RPS21, CCT5, MAST4, MRPL10, TBL1X, NACC1, MKI67, FTO, DRG1, PUF60, RNF185, FASN, CAPNS1, DCTN1, ANXA11, RPS4X, PSMD1, CAST, GUK1, EEF2, CALR, GLRX2, PGLS, AKR1B1, HCFC1, RPL10, ACAT2, DYNC1H1, IDH3B, ATAD2B, AP1B1, LTA4H, EIF3D, PFN2, MMAB, STIP1, P4HA1, WDFY1, RPL34, SUPT16H, FBXW11, TRIM58, PSMB6, SLC3A2, AXL, ACAA1, ADRM1, MAT2B, SNRNP200, ARMC8, FH, DLG1, MACROH2A1, NDUFS8, CBX1, TSNAX, TACSTD2, ZNF519, RPL5, IQGAP1, BMS1, PLRG1, ELAC2, MED17, HEATR5A, MCM7, MBNL2, MTA1, PLAUR, CASP5, COPA, KIAA1217, ZC3H14, NUP214, CAD, TUBB2B, HSPA8, TFB2M, VRK1, ORC5, SEC24C, CLTB, SH3BP4, CDK19, ARF5, HNRNPLL, LPCAT1, SNRPD3, TRAPPC3, SH3BGRL3, SCML2, MAT2A, L3HYPDH, ZNF732, CRKL, SUFU, PRPF3, AKR1C1, PGD, HS3ST3A1, MAP7D1, CPVL, PPM1G, KDM3B, PRKAB2, THOC6, AK2, NR2F2, ANP32A, PODXL, PDF, HSPA4L, ARAF, ADAR, CBARP, DNAJB1, GEMIN2, FAM227B, SGTA, ABCE1, GMPS, CLASP1, AHNAK2, CUL2, DIAPH1, ANXA7, NUP155, RPS2, NDUFAB1, EIF3CL, HDGF, MYH9, RACK1, PITPNB, PGM2, PSME2, MBD4, DRAP1, PQBP1, TSLIG3B, TNRC18, MYD88, SAFB, ME1, CORO7, ACAA2, SEC31A, PSMA7, HS3ST3B1, COMMD5, GDI2, ANXA2, MEGF6, PAK3, ACADSB, PACSIN2, TCEA2, GATD3, PGK1, AKR7A2, RPL30, VIM, KRAS, GFPT1, XRN2, DCST1, GCN1, SPTBN2, OXSR1, PMPCB, RYR3, PHLDA3, DUSP3, SFN, GALE, TCF21, CPNE3, FKBP8, NHP2, GGA2, XPOT, MAPK9, OLFM2, MZT1, PSMA2, NUDT6, PDXP, DPM3, PARD3, UTP23, RPS27, EEF1B2, NEK4, HSD17B12, HNRNPR, ZFHX4, TXNDC17, RAN, PTGR1, HNRNPA3, NAA25, LONP1, SDAD1, COMMD4, RTCB, EIF5, LAMTOR2, TMOD3, TXNDC5, SNX5, RBM25, MTFMT, HSP90AA1, EIF2S1, DARS1, BUB3, PRPSAP1, BAG3, AP2B1, PROKR1, SPR, XRCC1, PYURF, YWHAQ, DNM2, MAPKAPK3, RING1, RGS14, IARS1, HUWE1, TUBA3D, NAMPT, PNN, ANP32E, ARF6, RAC2, SNRNP40, MAP2K7, CDK11B, EDC4, ZNF275, NASP, DNAL1, HSP90AB1, ZC3HC1, EIF1, ATP4A, TARS1, LAP3, HSDL2, SHMT2, TXN2, LPP, ELOC, TAOK2, TBC1D15, DHX9, SP140L, GINS1, MKRN2, PFKP, KPNA4, HMGCL, ACOX1, CLTC, KIF23, EML5, CACNG4, UBR4, MGMT, NUDC, PPME1, CLASP2, JAK1, DDX39A, ARFGAP1, ADH5, YARS1, TRIM28, HNRNPL, TAF7, HSP90B1, HMGXB3, IDH3A, PRPF19, MBD1, TCERG1, NNMT, PSMB2, VBP1, HDGFL2, NUMB, MRPS22, OXCT1, SUCLG1, CDC50A, LHPP, PTGES3, ARPC2, EMC6, CCNB2, PSMB7, UCHL5, GSTO1, RFPL2, SH3GL1, NRAS, ATP5PO, TTC1, ARHGEF2, KHSRP, ACSF2, DDX21, PPFIBP1, DLST, SCLY, DHRS7, SMN2, VARS1, DDTL, TXLNA, WTIP, CTSC, OCIAD2, SOD1, POLE4, HNRNPH1, RPL4, RARS1, MIF, FSD2, ITGA1, BOP1, DOCK6, CT45A3, TEX10, MTSS2, VPS36, LRRFIP1, ADK, MBNL3, PRKAR2A, RFC5, COPE, ALDH1A1, RNH1, NUP98, GNB4, SCFD2, LARP4, RNF7, THOC7, ELP1, AP3D1, MRPS12, PCK2, HNRNPF, GNL2, ECHS1, DHX15, AGPAT5, COPS5, MVB12A, C8orf82, LMNA, MAEA, ACTN4, CASP4, TCEA1, NTPCR, BRK1, ENDOV, CSTF2, PSAP, UBE2E2, NUP85, FARSA, GSPT2, GEMIN4, LYPLA2, ISOC2, MAP2K1, PMVK, PRPF4, IST1, PKM, SNX6, RPE, APOBEC3C, NUDCD2, ACADVL, CRTAP, NCBP1, ARCN1, ECPAS, CDC42EP1, SARS2, ACTR1A, CDC20, ARMC6, NAA20, SCAF11, DCXR, STAT1, DCTN2, AKR1C3, TPM4, UCHL1, MT-ND3, AFF3, TMPO, UBA3, DSTN, TJP1, PCCB, POLR2G, PLEKHA6, CCN1, ABL1, COLGALT1, BCAT1, PSMD5, EFHD2, PPP4R2, GRPEL1, GPS1, DNMT1, HNRNPM, VAT1, SLC25A11, HPCAL1, FASTKD5, SCRN1, UPP1, AKAP13, SERPINB6, MAP2K2, RABEPK, RPL23, RDH13, XRN1, ADAMTS12, ABCC2, DCK, KIFBP, ITPRID2, SURF4, TTLL12, PSMB1, CYRIA, GRWD1, PPA1, UBA7, MTA3, RPL36AL, BORCS7, LUZP1, RPN1, RPSA2, CA8, PHKA1, DNAAF10, PSMC2, TNS3, HPCA, LRRC47, IRS2, MDH1, NIPBL, PSMC1, DSG2, TAGLN2, TRIP6, HSPD1, EIF4G1, FBXO30, ATRN, HOGA1, HIBADH, SP140, BZW1, TPX2, CHERP, PDS5B, PGM3, OGA, PABPC4, TXNDC12, PSMC4, DDX52, USP14, ACAT1, EIF3A, UEVLD, ACBD6, TUBB3, KRTAP4-12, UBA2, NAT10, MT1X, SNX9, TIAL1, TRAP1, NXT1, CLIC6, EXOSC6, HNRNPA2B1, ZNF346, WDR12, S100A11, ATOX1, RIF1, PTK2, ENO3, NONO, C9orf78, OTUB1, HERC2, GNG12, CBX5, PSME3, TOR1AIP1, PTAR1, RFC3, EXOSC8, CCNG1, GOT2, GSK3B, ELP4, GART, RPS3, DPYSL3, PLAA, DYNC1I2, ZWINT, ACTR2, STPG1, GAPDH, AKR7A3, SNU13, NUTF2, HNRNPU, CUTC, DDX18, PGM1, NACC2, ACTB, TNPO1, MRPS25, SQOR, GCA, DNMT3B, CPPED1, LSS, GPT2, PSMD9, LACTB2, ARF4, RPL13A, SART1, SLC25A22, MT1G, TUBB4B, NES, TSC22D2, BMP2K, TAOK1, TXN, MCM3, IPO5, DLL1, TRAPPC4, PML, EPRS1, TTLL5, LYPLAL1, TWF1, CDC42, RALGAPB, PRKAA1, PEPD, ZNF420, THEMIS2, HSPA6, MCOLN2, USP3, SKP1, CPSF4, NCKAP1, ZFR, ACSL4, PRPS2, MNAT1, LETMD1, KRT80, ATP6V1A, CCT7, EIF2S3, LSM7, RAB3GAP1, TIGAR, ERAP1, POTEE, METTL15, ILKAP, RB1, CTIF, UGP2, ALDH7A1, OGT, RPLP0, TUBB6, YARS2, PPP2CA, GATAD2B, GSR, PPIB, ALDOA, ASAP1, ARPC1A, CNOT12, WDR1, COPB2, SPATA31G1, WBP2, CAMSAP2, CORO1B, MLST8, ANXA1, MAGEA1, UBE2E3, SNRPC, PAX8, ATP5F1A, EEF1A2, SCFD1, LAS1L, PROKR2, RPL18A, ERH, TPI1, DNAJB4, PRMT1, NQO2, THUMPD1, ACTN1, S100A2, RRM1, ZAP70, PRDX6, GAPVD1, MAP3K20, TPP2, CNBP, TES, FHOD1, PAFAH1B1, SCYL2, AVEN, TOP2B, SUGT1, ARPC4, PAPSS2, CSNK2B, ESD, TWF2, RBM22, YWHAB, TOM1, PSMD12, UBE2D3, MDH2, MCCC2, VCP, KPNB1, TUBB, SP1, MTHFD1L, GSTP1, EHD1, GFUS, PSMB5, ATP6V1B2, NFS1, NDRG1, AKAP8L, TACC2, ZNF497, OSBPL10
